Paper: PMC11187094 (part 2 of 8)
Gene lists read by software from the paper's tables and supplementary files (Rummagene). Names were converted to human gene symbols, whatever the organism studied; row order is not kept.

Column: Table_2.xlsx-NPC-gene
Genes (2382): A1BG, A2M, A4GALT, AAK1, AAMDC, ABCD4, ABHD11, ABHD15, ABI3, ABRACL, ACADVL, ACAP1, ACKR1, ACP5, ACSL4, ACTA2, ACTB, ACTG1, ACTN1, ACTN4, ACTR2, ACTR3, ACVRL1, ADA, ADA2, ADAM15, ADAM19, ADAM28, ADAP2, ADAR, ADCY4, ADGRF5, ADGRL4, ADH5, ADI1, ADIRF, ADRB2, ADRM1, AEBP1, AEBP2, AFDN, AHCY, AHI1, AHNAK, AHR, AIF1, AIG1, AK1, AKAP12, AKAP13, AKAP9, AKR1A1, AKR1C3, ALDH2, ALDH3A2, ALOX5, ALOX5AP, ANAPC11, ANAPC16, ANAPC5, ANKRD11, ANKRD12, ANKRD22, ANKRD29, ANP32B, ANTXR1, ANXA1, ANXA2, ANXA4, ANXA5, ANXA6, AOPEP, AP1S1, AP1S2, AP2M1, AP2S1, AP3S1, APEX1, APLP2, APOBEC3G, APOC1, APOD, APOE, APOL1, APOL2, APOL3, APP, APRT, AQP1, AREG, ARF1, ARF3, ARF4, ARF6, ARGLU1, ARHGAP18, ARHGAP29, ARHGAP30, ARHGDIA, ARHGDIB, ARHGEF1, ARHGEF12, ARHGEF6, ARID3A, ARID4B, ARID5B, ARL1, ARL2, ARL3, ARL4A, ARL4C, ARL5A, ARL6IP1, ARL6IP4, ARL6IP5, ARLN, ARPC1A, ARPC1B, ARPC2, ARPC3, ARPC4, ARPC5, ARPC5L, ARRB2, ARRDC3, ASAH1, ASPH, ASPN, ATF3, ATF5, ATG101, ATG3, ATL2, ATOX1, ATP13A2, ATP1A1, ATP1B1, ATP1B3, ATP2C1, ATP5F1A, ATP5F1B, ATP5F1C, ATP5F1E, ATP5MC1, ATP5MC2, ATP5MC3, ATP5ME, ATP5MF, ATP5MG, ATP5MJ, ATP5MK, ATP5PB, ATP5PD, ATP5PF, ATP5PO, ATP6AP1, ATP6AP2, ATP6V0B, ATP6V0C, ATP6V0D1, ATP6V0E1, ATP6V1B2, ATP6V1F, ATP6V1G1, ATRAID, ATRX, ATXN7L3B, AURKAIP1, AXL, B2M, B4GALT1, BACC1, BACE2, BAD, BAG1, BANF1, BANK1, BASP1, BAX, BBLN, BCAM, BCAP29, BCAP31, BCAS4, BCL11A, BCL11B, BCL2, BCL2A1, BCL3, BCL7A, BCLAF1, BDH2, BEX3, BEX4, BGN, BICC1, BID, BIRC3, BLNK, BLOC1S1, BLVRA, BLVRB, BMPR2, BNIP3L, BRI3, BRK1, BSG, BST2, BTF3, BTG1, BTG2, BTG3, BTK, BUB3, BUD31, BZW1, BZW2, C11orf58, C12orf57, C12orf75, C19orf53, C1QA, C1QB, C1QBP, C1QC, C1R, C1S, C1orf115, C1orf122, C1orf162, C1orf21, C1orf35, C1orf54, C2, C3, C5orf15, C9orf78, CALCRL, CALD1, CALHM6, CALM1, CALM2, CALM3, CALR, CALU, CAMLG, CAMTA1, CAND1, CANX, CAP1, CAPG, CAPNS1, CAPZA1, CAPZA2, CAPZB, CARD16, CARHSP1, CARS1, CASP1, CASP4, CAST, CAT, CAV1, CAV2, CAVIN1, CAVIN2, CAVIN3, CBR1, CBX3, CBX5, CBX6, CCDC12, CCDC186, CCDC28B, CCDC50, CCDC69, CCDC80, CCDC85B, CCDC88A, CCL14, CCL2, CCL20, CCL3, CCL3L1, CCL4, CCL5, CCN1, CCN2, CCND1, CCND2, CCND3, CCNI, CCNL1, CCPG1, CCT2, CCT3, CCT5, CCT6A, CCT7, CCT8, CD14, CD151, CD164, CD19, CD2, CD200, CD22, CD24, CD247, CD27, CD2AP, CD300A, CD320, CD34, CD36, CD37, CD38, CD3D, CD3E, CD3G, CD4, CD40, CD44, CD47, CD48, CD52, CD53, CD55, CD59, CD63, CD68, CD69, CD7, CD74, CD79A, CD79B, CD81, CD82, CD83, CD84, CD86, CD9, CD93, CD99, CDC37, CDC42, CDC42EP1, CDC42EP4, CDC42SE2, CDC50A, CDH11, CDH5, CDK2AP1, CDK2AP2, CDK4, CDKN1A, CDKN2D, CDYL, CEBPB, CEBPD, CELF2, CENPW, CENPX, CEP68, CERCAM, CERS6, CFD, CFH, CFI, CFL1, CFLAR, CHAF1A, CHCHD10, CHCHD2, CHD9, CHI3L1, CHI3L2, CHMP1B, CHMP3, CHMP4A, CHMP4B, CHN1, CHURC1, CIAO2A, CIAO2B, CIB1, CIB2, CIMAP1B, CIRBP, CISD1, CKAP4, CKLF, CKS1B, CKS2, CLDN1, CLDN15, CLDN4, CLDN5, CLEC11A, CLEC14A, CLEC2B, CLEC2D, CLEC4A, CLEC4C, CLEC7A, CLIC1, CLIC2, CLIC3, CLIC4, CLK1, CLN8, CLTA, CLU, CMAS, CMIP, CMPK1, CMTM6, CNBP, CNIH1, CNN3, CNP, CNPY2, CNPY3, CNRIP1, COA1, COA3, COBLL1, COL12A1, COL14A1, COL15A1, COL18A1, COL1A1, COL1A2, COL3A1, COL4A1, COL4A2, COL5A1, COL5A2, COL5A3, COL6A1, COL6A2, COL6A3, COMMD6, COMT, COPE, COPRS, COPS8, CORO1A, CORO1B, CORO1C, COTL1, COX14, COX4I1, COX5A, COX5B, COX6A1, COX6B1, COX6C, COX7A1, COX7A2L, COX7B, COX7C, COX8A, COXFA4, COXFA4L2, COXFA4L3, CPA3, CPE, CPNE2, CPNE3, CPQ, CPVL, CRBN, CREG1, CRELD2, CREM, CRIM1, CRIP1, CRIP2, CRISPLD2, CRK, CRTAP, CRYAB, CSDE1, CSF1R, CSF2RA, CSF2RB, CSNK1A1, CSRP1, CSRP2, CST3, CST7, CSTA, CSTB, CTHRC1, CTNNA1, CTNNAL1, CTNNB1, CTNNBL1, CTNND1, CTSA, CTSB, CTSC, CTSD, CTSF, CTSH, CTSK, CTSL, CTSO, CTSS, CTSZ, CTTN, CTTNBP2NL, CUEDC2, CUX1, CXADR, CXCL10, CXCL12, CXCL14, CXCL16, CXCR3, CXCR4, CXXC5, CYB561A3, CYB5A, CYB5R3, CYBA, CYBB, CYBRD1, CYC1, CYCS, CYRIB, CYSLTR1, CYSTM1, CYTH4, CYTIP, CYTL1, CYYR1, DAAM1, DAB2, DAPL1, DAZAP2, DBI, DBNDD2, DBNL, DCK, DCN, DCPS, DCTPP1, DDAH2, DDIT4, DDR1, DDR2, DDX17, DDX18, DDX21, DDX24, DDX3X, DDX46, DDX5, DEK, DENND2B, DERL3, DHRS7, DHX36, DIO2, DIPK2A, DIPK2B, DKC1, DKK3, DNAJA1, DNAJB1, DNAJB11, DNAJB4, DNAJB6, DNAJB9, DNAJC3, DNAJC7, DNAJC8, DNASE1L3, DPT, DPYSL2, DRAM2, DRAP1, DSE, DSG2, DSP, DST, DSTN, DTYMK, DUSP1, DUSP2, DUSP23, DUSP5, DUSP6, DUT, DYNC1I2, DYNC1LI2, DYNLL1, DYNLT1, DYNLT2B, EBF1, EBNA1BP2, ECE1, ECHS1, ECM1, ECM2, ECSCR, EDF1, EDNRA, EEF1A1, EEF1B2, EEF1D, EEF1G, EEF2, EFCAB14, EFEMP1, EFEMP2, EFHD2, EFNA1, EGFL7, EGFR, EGR1, EHD2, EHD4, EHF, EI24, EID1, EIF1, EIF1AX, EIF1AY, EIF2AK1, EIF2AK4, EIF2S2, EIF2S3, EIF3A, EIF3D, EIF3E, EIF3F, EIF3G, EIF3H, EIF3I, EIF3K, EIF3L, EIF3M, EIF4A1, EIF4A2, EIF4A3, EIF4B, EIF4EBP1, EIF4G1, EIF4G2, EIF5, EIF5A, EIF6, ELF1, ELF3, ELK3, ELOB, ELOC, EMCN, EMG1, EMILIN1, EMP1, EMP2, EMP3, ENAH, ENG, ENO1, ENPP2, ENSA, ENTPD1, ENY2, EPAS1, EPB41L2, EPCAM, EPHX1, EPHX2, EPRS1, EPS8, EPSTI1, ERCC1, ERG, ERGIC3, ERH, ERLEC1, ERN1, ERP29, ESAM, ETS2, ETV6, EVA1B, EVA1C, EVI2A, EVI2B, EVL, EXOSC4, EZR, F11R, F2R, FABP5, FAM110D, FAM114A1, FAM133B, FAM162A, FAM167B, FAM241A, FAM3C, FAM43A, FAM53C, FAP, FAU, FBL, FBLIM1, FBLN1, FBLN2, FBLN5, FBN1, FBXW5, FCER1G, FCGR1A, FCGR2A, FCGR3A, FCGRT, FCHSD2, FCMR, FCRLA, FDPS, FERMT1, FERMT2, FERMT3, FEZ2, FGFR1, FGL2, FHL1, FHL2, FILIP1L, FIS1, FKBP10, FKBP11, FKBP1A, FKBP2, FKBP4, FKBP7, FKBP8, FKBP9, FLI1, FLNA, FLNB, FLOT1, FLT1, FMOD, FN1, FNBP1, FOS, FOSB, FOSL2, FOXP1, FPR3, FRZB, FSCN1, FSTL1, FTH1, FTL, FUOM, FUS, FXYD1, FXYD3, FXYD5, FXYD6, FYB1, FYN, GABARAP, GABARAPL2, GADD45A, GADD45B, GALNT11, GAMT, GAPDH, GAPT, GAS6, GASK1B, GATA2, GBP1, GBP2, GBP4, GCA, GCC2, GCSAML, GDI2, GEM, GGCT, GGT5, GIMAP1, GIMAP4, GIMAP6, GIMAP7, GINM1, GIPC1, GJA1, GLIPR1, GLIPR2, GLRX, GLRX3, GLT8D2, GLTP, GLUL, GMFG, GNA15, GNAI2, GNAQ, GNAS, GNG10, GNG11, GNG5, GNG7, GNL3, GNPDA1, GNPTAB, GNS, GOLGB1, GOLIM4, GOLM1, GPBP1, GPI, GPM6B, GPNMB, GPR183, GPR34, GPR65, GPSM3, GPX3, GPX4, GPX8, GRAP2, GRB2, GRHPR, GRINA, GRN, GRSF1, GSN, GSTK1, GSTM3, GSTO1, GSTP1, GTF2I, GUCY1A1, GUCY1B1, GUK1, GYPC, GZMA, GZMB, GZMK, GZMM, H1-0, H2AJ, H2AZ1, H3-3A, H3-3B, H4C3, HACD3, HAPLN3, HCFC1R1, HCK, HCLS1, HCST, HDAC2, HDAC7, HDC, HDGF, HDGFL3, HDLBP, HEG1, HERPUD1, HES1, HEXB, HHEX, HIF1A, HIGD1A, HIGD2A, HINT1, HIPK3, HLA-A, HLA-B, HLA-C, HLA-DMA, HLA-DMB, HLA-DOB, HLA-DPA1, HLA-DPB1, HLA-DQA1, HLA-DQA2, HLA-DQB1, HLA-DRA, HLA-DRB1, HLA-DRB5, HLA-E, HLA-F, HMGA1, HMGB1, HMGN1, HMGN2, HMGN3, HNRNPA0, HNRNPA1, HNRNPA2B1, HNRNPA3, HNRNPAB, HNRNPC, HNRNPD, HNRNPDL, HNRNPF, HNRNPH1, HNRNPK, HNRNPM, HNRNPR, HNRNPU, HOOK2, HP1BP3, HPGD, HPGDS, HRAS, HS3ST1, HSBP1, HSD17B11, HSD17B12, HSP90AA1, HSP90AB1, HSP90B1, HSPA12B, HSPA1A, HSPA5, HSPA8, HSPA9, HSPB1, HSPD1, HSPE1, HSPG2, HTRA1, HVCN1, HYAL2, ICAM1, ICAM2, ICAM3, ID1, ID2, ID3, IDH1, IDH2, IDH3A, IDO1, IDS, IER2, IER3, IER3IP1, IFI16, IFI27, IFI30, IFI44L, IFI6, IFIT3, IFITM1, IFITM2, IFITM3, IFNAR2, IFNGR1, IFNGR2, IFRD1, IGFBP2, IGFBP4, IGFBP5, IGFBP6, IGFBP7, IGFLR1, IGSF6, IKZF1, IL13RA1, IL18, IL1B, IL2RG, IL32, IL33, IL33R, IL3RA, IL4I1, IL6ST, IL7R, ILF2, ILK, INAFM1, INHBA, INPP1, INPP4A, INPP5D, INSR, IPO11, IQGAP2, IRF1, IRF2BP2, IRF4, IRF6, IRF7, IRF8, IRF9, ISG15, ISG20, ISLR, ISOC2, ISYNA1, ITGA1, ITGA5, ITGA6, ITGAV, ITGB1, ITGB2, ITGB4, ITM2A, ITM2B, ITM2C, ITPRID2, JAK1, JAM2, JAML, JCHAIN, JSRP1, JUN, JUNB, JUND, JUP, KANK2, KANK3, KCNMB1, KCTD12, KCTD5, KDELR1, KDELR2, KDM1A, KDM6B, KDR, KDSR, KHDRBS1, KIAA1217, KIF5B, KIT, KLF10, KLF2, KLF3, KLF4, KLF6, KLRG1, KMT2E, KNOP1, KPNB1, KRT13, KRT15, KRT17, KRT18, KRT19, KRT5, KRT8, KRTCAP3, KTN1, KYNU, LACTB, LAIR1, LAMA4, LAMB1, LAMB2, LAMB3, LAMC1, LAMP1, LAMP2, LAMP5, LAMTOR1, LAMTOR2, LAMTOR4, LAMTOR5, LAP3, LAPTM4A, LAPTM4B, LAPTM5, LARS1, LAT, LAT2, LBH, LCK, LCP1, LDAF1, LDB2, LDHA, LDHB, LDLRAD4, LEO1, LEPROT, LEPROTL1, LGALS1, LGALS2, LGALS3, LGALS3BP, LGALS9, LGMN, LHFPL6, LIFR, LILRA4, LILRB4, LIMA1, LIMD2, LIME1, LIMS1, LIMS2, LIPA, LITAF, LMAN1, LMCD1, LMNA, LMO2, LMO4, LOXL1, LPAR6, LPCAT2, LPP, LRP1, LRPAP1, LRRC26, LRRFIP1, LSM12, LSM4, LSM5, LSM7, LSM8, LSP1, LSR, LST1, LTAP1, LTB, LTBP4, LTBR, LTC4S, LUC7L3, LUM, LUZP1, LY6E, LY86, LY96, LYL1, LYN, LYSMD2, LYZ, MACROH2A1, MAD2L2, MAFB, MAGED2, MAGOHB, MAL2, MALL, MAN2B1, MANBAL, MANF, MAOB, MAP1A, MAP1B, MAP1LC3A, MAP2K6, MAP3K11, MAP3K13, MAP3K2, MAP3K20, MAP4, MAPK3, MAPKAPK2, MAPKAPK3, MARCKS, MARCKSL1, MAST4, MBD4, MBNL1, MCAM, MCL1, MCM7, MCRIP1, MCRIP2, MDFIC, MDH1, MDH2, MDK, MDM2, MECOM, MED13L, MEF2C, MEIS2, MEOX1, METAP2, METTL26, MFAP2, MFAP4, MFGE8, MFSD1, MGAT1, MGLL, MGP, MGST2, MGST3, MICOS10, MIEN1, MIF, MITF, MLEC, MLF2, MMP11, MMP14, MMP2, MMRN1, MMRN2, MNDA, MOB1A, MOB2, MORF4L1, MORF4L2, MPC2, MPEG1, MPHOSPH8, MPST, MPZL1, MRFAP1, MRPL11, MRPL12, MRPL13, MRPL14, MRPL15, MRPL21, MRPL24, MRPL3, MRPL33, MRPL36, MRPL37, MRPL4, MRPL42, MRPL47, MRPL51, MRPL55, MRPL9, MRPS12, MRPS15, MRPS21, MRPS24, MRPS26, MRPS33, MRPS34, MRPS35, MRTFB, MS4A1, MS4A2, MS4A6A, MS4A7, MSN, MSRB2, MT-ATP6, MT-CO1, MT-CO2, MT-CO3, MT-CYB, MT-ND1, MT-ND2, MT-ND3, MT-ND4, MT-ND4L, MT-ND5, MT-ND6, MT1E, MT2A, MTCH1, MTCH2, MTDH, MTHFD2, MTPN, MTUS1, MTX2, MX1, MXRA5, MXRA8, MYBL2, MYC, MYCBP2, MYCT1, MYDGF, MYH9, MYL12A, MYL12B, MYL6, MYL6B, MYL9, MYLK, MYO1B, MYO1C, MYO6, MZB1, MZT2A, N4BP2L1, N4BP2L2, NAA20, NAA38, NABP2, NACA, NADK, NAGK, NAMPT, NAP1L1, NAP1L4, NAPA, NARS1, NAXE, NBL1, NCF1, NCF2, NCK1, NCKAP1, NCOA4, NCOA7, NCOR1, NCOR2, NDFIP1, NDFIP2, NDN, NDRG1, NDRG2, NDUFA10, NDUFA12, NDUFA13, NDUFA7, NDUFA8, NDUFA9, NDUFAB1, NDUFAF8, NDUFB10, NDUFB2, NDUFB3, NDUFB4, NDUFB7, NDUFB8, NDUFB9, NDUFC2, NDUFS2, NDUFS4, NDUFS5, NDUFS6, NDUFS8, NDUFV1, NDUFV2, NECTIN2, NEDD1, NEDD8, NEK8, NENF, NFATC2IP, NFE2L1, NFE2L2, NFE2L3, NFIA, NFIB, NFIC, NFKBIA, NFKBID, NFKBIZ, NGLY1, NGRN, NHERF2, NHP2, NIBAN3, NICOL1, NIN, NINJ1, NIT2, NKG7, NME1, NME2, NME4, NNMT, NOLC1, NOP10, NOP53, NOPCHAP1, NOSTRIN, NOTCH3, NOTCH4, NPC2, NPDC1, NPM1, NPM3, NR2F1, NR2F2, NR3C1, NR4A1, NR4A2, NR4A3, NREP, NRN1, NRP1, NSMCE1, NTHL1, NTPCR, NUCB1, NUCB2, NUCKS1, NUCLEOLIN, NUDC, NUDT14, NUPR1, OAS1, OAT, OAZ1, OAZ2, OCIAD2, OFD1, OGFRL1, OGT, OLA1, OLFM1, OLFML2B, OLFML3, OPN3, ORAI2, ORMDL1, OS9, OSBPL8, OSTC, OTULINL, P2RY14, P2RY6, P3H1, P4HB, PA2G4, PABPC1, PAG1, PAICS, PAIP1, PAIP2, PAK1, PALLD, PALM2AKAP2, PALMD, PAM, PAPOLA, PARK7, PARP1, PARP10, PARVA, PARVB, PAWR, PAXX, PBX1, PCBD1, PCBP1, PCBP2, PCDH17, PCMT1, PCNA, PCNP, PCOLCE, PCSK7, PDAP1, PDCD4, PDCD5, PDCD6, PDGFRA, PDGFRB, PDIA3, PDIA4, PDIA6, PDLIM1, PDLIM2, PDLIM3, PDLIM5, PDLIM7, PEA15, PEBP1, PECAM1, PEF1, PERP, PFDN2, PFDN5, PFN1, PGAM1, PGD, PGF, PGK1, PGRMC1, PHACTR1, PHACTR2, PHACTR4, PHB1, PHB2, PHF14, PHLDA1, PHLDA3, PHPT1, PICALM, PIK3AP1, PIK3CG, PIK3IP1, PIK3R3, PIM3, PKIG, PKM, PKP3, PKP4, PLA1A, PLAAT3, PLAAT4, PLAC8, PLAC9, PLAU, PLAUR, PLD3, PLD4, PLEC, PLEK, PLEKHA1, PLEKHF2, PLEKHO1, PLIN2, PLIN3, PLK2, PLP2, PLPP1, PLPP2, PLPP3, PLS3, PLSCR1, PLTP, PLVAP, PLXDC1, PLXND1, PMAIP1, PMEPA1, PMP22, PNISR, PNN, PNRC1, PODXL, POLB, POLD2, POLD4, POLE4, POLR2E, POLR2H, POLR2J3, POLR2L, POMP, PON2, POP7, POSTN, POU2F2, PPA1, PPDPF, PPFIBP1, PPIA, PPIB, PPIC, PPIF, PPIG, PPM1K, PPP1CA, PPP1CB, PPP1CC, PPP1R14B, PPP1R15A, PPP1R18, PPP1R2, PPP2R5C, PPP3CA, PPP4C, PPT1, PRCP, PRDX1, PRDX2, PRDX3, PRDX4, PRDX5, PRDX6, PRELID1, PRKAR1A, PRKCB, PRKDC, PRKG1, PRMT1, PRMT9, PRNP, PROS1, PRPF38B, PRPF40A, PRPSAP1, PRR13, PRR4, PRRC2C, PRRG4, PRRX1, PRSS23, PRXL2A, PSAP, PSMA1, PSMA2, PSMA4, PSMA6, PSMA7, PSMB10, PSMB2, PSMB3, PSMB4, PSMB5, PSMB6, PSMB7, PSMB8, PSMB9, PSMD11, PSMD14, PSMD2, PSMD4, PSMD9, PSME1, PSME2, PSMG3, PSPH, PTBP3, PTCRA, PTEN, PTGDS, PTGES3, PTGS1, PTK7, PTMA, PTMS, PTN, PTP4A2, PTPN12, PTPN6, PTPN7, PTPRB, PTPRC, PTPRE, PTPRF, PTRHD1, PTTG1IP, PYCARD, PYURF, QKI, RAB10, RAB11A, RAB11FIP1, RAB13, RAB1A, RAB25, RAB27B, RAB2A, RAB31, RAB32, RAB34, RAB5C, RAB5IF, RAB7A, RABAC1, RABGAP1L, RAC1, RAC2, RACK1, RAD23A, RAI14, RALB, RALBP1, RALGPS2, RAMP1, RAMP2, RAMP3, RAN, RANBP1, RANBP2, RAP1A, RAP1B, RAP2B, RARRES2, RASGEF1B, RASGRP3, RASIP1, RASSF2, RASSF4, RB1, RBBP8, RBM25, RBM3, RBM39, RBM4, RBM8A, RBMX, RBP5, RBP7, RBPMS, RBX1, RCN1, RCN2, RCN3, RCSD1, RDX, REEP3, REL, RELL1, RENBP, REPIN1, RESF1, REXO2, RGCC, RGL2, RGS1, RGS10, RGS13, RGS19, RGS2, RGS5, RHEB, RHEX, RHOA, RHOB, RHOBTB3, RHOC, RHOG, RHOH, RIN2, RIPOR2, RNASE1, RNASE4, RNASE6, RNASEK, RNASET2, RND3, RNF13, RNF130, RNF145, RNF149, RNF152, RNF213, RNF24, RNF5, RNF7, RNH1, RNPS1, ROBO1, ROBO4, RPL10, RPL10A, RPL11, RPL12, RPL13, RPL13A, RPL14, RPL15, RPL17, RPL18, RPL18A, RPL19, RPL21, RPL22, RPL23, RPL23A, RPL24, RPL26, RPL26L1, RPL27, RPL27A, RPL28, RPL29, RPL3, RPL30, RPL31, RPL32, RPL34, RPL35, RPL35A, RPL36, RPL36A, RPL36AL, RPL37, RPL37A, RPL38, RPL39, RPL4, RPL41, RPL5, RPL6, RPL7, RPL7A, RPL8, RPL9, RPLP0, RPLP1, RPLP2, RPN2, RPS10, RPS11, RPS12, RPS13, RPS14, RPS15, RPS15A, RPS16, RPS17, RPS18, RPS19, RPS19BP1, RPS2, RPS20, RPS21, RPS23, RPS24, RPS25, RPS26, RPS27, RPS27A, RPS27L, RPS28, RPS29, RPS3, RPS3A, RPS4X, RPS4Y1, RPS5, RPS6, RPS6KA4, RPS7, RPS8, RPS9, RPSA, RRAGA, RRAS, RRBP1, RSL1D1, RSL24D1, RSRC2, RSRP1, RSU1, RTF1, RTL8C, RTN4, RTRAF, RUBCN, RUBCNL, RUNX2, RUVBL1, S100A10, S100A11, S100A13, S100A14, S100A16, S100A2, S100A4, S100A6, S100A8, S100A9, S1PR1, SAA1, SAMHD1, SAMSN1, SAP18, SAR1A, SARAF, SAT1, SBDS, SCAF11, SCARB2, SCARF1, SCN9A, SCP2, SCPEP1, SCT, SDC1, SDC2, SDC4, SDCBP, SDF2L1, SDHAF3, SDHB, SDHC, SEC11A, SEC11C, SEC14L1, SEC31A, SEC61B, SEC61G, SEC62, SEC63, SEL1L3, SELE, SELENOF, SELENOH, SELENOK, SELENOM, SELENON, SELENOP, SELENOS, SELENOW, SELL, SELP, SELPLG, SEM1, SEPTIN1, SEPTIN10, SEPTIN11, SEPTIN2, SEPTIN4, SEPTIN6, SEPTIN7, SEPTIN9, SERBP1, SERF2, SERINC3, SERPINA1, SERPINB1, SERPINB6, SERPINB9, SERPINF1, SERPING1, SERPINH1, SET, SF1, SF3B1, SF3B2, SF3B6, SFN, SFPQ, SFRP2, SFT2D1, SFT2D2, SGCB, SGCE, SGK1, SH3BGRL, SH3BGRL3, SH3BP5, SH3KBP1, SHC1, SHE, SIDT1, SIGLEC6, SINHCAF, SIRAL2, SIVA1, SKAP2, SKIL, SKP1, SLA, SLAMF7, SLC15A4, SLC16A3, SLC18A2, SLC1A5, SLC20A1, SLC25A3, SLC25A5, SLC25A6, SLC29A1, SLC2A3, SLC31A2, SLC35E1, SLC39A1, SLC39A6, SLC39A7, SLC43A2, SLC44A1, SLC44A2, SLC45A3, SLC7A5, SLC7A7, SLC8A1, SLCO2A1, SLFN5, SLPI, SMAD1, SMARCA4, SMARCB1, SMARCC1, SMC6, SMCO4, SMDT1, SMIM14, SMIM30, SMIM5, SMPD3, SMYD3, SNAI2, SNCG, SNRNP25, SNRPB, SNRPB2, SNRPC, SNRPD1, SNRPD2, SNRPE, SNRPF, SNRPG, SNRPN, SNTB2, SNX10, SNX2, SNX3, SNX9, SOCS1, SOCS2, SOCS3, SOD1, SOD2, SOD3, SON, SORBS2, SORD, SOX18, SOX2, SOX4, SP100, SP110, SPAG4, SPARC, SPARCL1, SPART, SPATS2, SPATS2L, SPCS1, SPCS2, SPCS3, SPG21, SPHK1, SPI1, SPIB, SPINT1, SPINT2, SPN, SPOCK2, SPON2, SPP1, SPRY1, SPTBN1, SPTSSA, SQLE, SQSTM1, SRGN, SRI, SRP14, SRP9, SRPK1, SRRM1, SRRM2, SRSF10, SRSF11, SRSF2, SRSF3, SRSF5, SRSF7, SRSF9, SSB, SSBP1, SSPN, SSR1, SSR3, SSR4, SSU72, ST13, ST3GAL2, ST3GAL4, ST6GALNAC4, STAP2, STAR, STAT1, STAT2, STAT3, STAU1, STING1, STK17A, STK17B, STK4, STMN1, STMP1, STOM, STOML2, STRAP, STX11, STX3, STX7, STXBP2, SUB1, SULF1, SULF2, SUMO1, SUMO2, SUN1, SUSD1, SVIL, SVOPL, SWAP70, SYF2, SYK, SYNE2, SYNGR2, SYNPO2, SYPL1, TACC1, TACSTD2, TAF1D, TAF7, TAGLN, TAGLN2, TALDO1, TAOK3, TAP1, TAPBP, TASL, TAX1BP1, TAX1BP3, TBC1D10C, TBCA, TBCB, TCEA1, TCEAL4, TCEAL8, TCEAL9, TCF4, TCIM, TCL1A, TCN2, TCOF1, TECR, TENT5A, TERF2IP, TESPA1, TFG, TFPI, TGFB1I1, TGFB3, TGFBI, TGFBR2, TGM2, THBD, THBS2, THEMIS2, THRAP3, THY1, TIE1, TIGIT, TIMM13, TIMMDC1, TIMP1, TIMP2, TIMP3, TINAGL1, TJP1, TKT, TLE5, TLN1, TLNRD1, TLR10, TM4SF1, TM4SF18, TM7SF3, TM9SF2, TM9SF3, TMA7, TMBIM4, TMCO1, TMED10, TMED2, TMED3, TMED9, TMEM106C, TMEM109, TMEM123, TMEM147, TMEM14A, TMEM14C, TMEM154, TMEM165, TMEM176A, TMEM176B, TMEM183A, TMEM204, TMEM219, TMEM233, TMEM243, TMEM255B, TMEM273, TMEM35B, TMEM45A, TMEM47, TMEM50A, TMEM54, TMEM59, TMEM88, TMEM98, TMIGD2, TMOD3, TMSB10, TMSB4X, TMX1, TNFAIP1, TNFAIP2, TNFAIP3, TNFAIP6, TNFAIP8, TNFRSF12A, TNFRSF13B, TNFRSF13C, TNFRSF17, TNFRSF1A, TNFRSF21, TNFRSF6B, TNFSF10, TNFSF13, TNFSF13B, TNRC6B, TNS2, TOB1, TOMM40, TOMM5, TOMM6, TOMM7, TP53, TPBG, TPD52, TPD52L1, TPGS2, TPI1, TPM1, TPM2, TPM3, TPM4, TPP1, TPPP3, TPR, TPSAB1, TPSB2, TPT1, TRA2B, TRABD, TRAF3IP3, TRAF4, TRAM1, TRAP1, TRAPPC1, TRIAP1, TRIM22, TRIM44, TRIM47, TRIOBP, TRIP6, TRIR, TSC22D1, TSC22D3, TSEN34, TSFM, TSHZ2, TSPAN12, TSPAN13, TSPAN4, TSPAN7, TSPO, TSPYL2, TUBA1A, TUBA1B, TUBA1C, TUBB, TUBB4B, TUBB6, TUFM, TUSC3, TWF1, TXN, TXNDC17, TXNDC5, TXNIP, TXNL1, TXNL4A, TYMP, TYROBP, UACA, UBA52, UBB, UBC, UBE2B, UBE2D1, UBE2D2, UBE2D3, UBE2E1, UBE2E2, UBE2E3, UBE2F, UBE2I, UBE2J1, UBE2L3, UBE2L6, UBE2N, UBE2S, UBE2V1, UBE2V2, UBL5, UBXN1, UBXN4, UCP2, UGCG, UNC93B1, UPP1, UQCR10, UQCR11, UQCRB, UQCRC1, UQCRC2, UQCRFS1, UQCRH, UQCRQ, USF2, USP14, UTRN, UXT, VAMP2, VAMP3, VAMP5, VAMP8, VAPA, VCAM1, VCAN, VCL, VDAC1, VDAC2, VDAC3, VGLL4, VIM, VKORC1, VMP1, VPREB3, VPS28, VPS29, VRK2, VSIR, VWA1, VWA5A, VWF, WARS1, WASF2, WBP11, WDR43, WDR45B, WFDC2, WIPF1, WSB1, WWTR1, XBP1, XRCC5, XRCC6, XRN2, YBX1, YBX3, YIF1A, YIPF3, YME1L1, YPEL5, YWHAB, YWHAE, YWHAH, YWHAQ, YWHAZ, ZBTB20, ZC3HAV1, ZCRB1, ZDHHC17, ZDHHC4, ZEB2, ZFAND5, ZFAND6, ZFAT, ZFP36, ZFP36L1, ZFP36L2, ZFYVE21, ZKSCAN1, ZNF207, ZNF331, ZNF385D, ZNF503, ZNF706
